Source: Rummagene, which extracts columns of genes from supplementary tables. Genes are given as human symbols even where the study used another organism, and not in the table's order.

Genes (1518): AAMP, ABAT, ABCB1, ABCG2, ABCG4, ABT1, ACAA2, ACAP2, ACKR5, ACLY, ACMSD, ACOX3, ACRV1, ACSBG2, ACSL4, ACTL7B, ACTN1, ACTN4, ACTR3, ACVRL1, ACY1, ACY3, ACYP1, ADA2, ADAM11, ADAM17, ADAM8, ADAM9, ADAMTS1, ADAMTS2, ADAMTSL1, ADCY3, ADCY4, ADD1, ADGRA1, ADGRA2, ADGRA3, ADGRB1, ADGRE2, ADGRF5, ADH5, ADIPOR1, ADNP2, ADPRS, AFAP1L2, AFF3, AGO4, AGRN, AIF1L, AK7, AKAP13, AKAP4, AKIRIN2, ALDH1A3, AMIGO2, AMPD2, ANAPC4, ANGPTL2, ANK2, ANKDD1A, ANKHD1, ANKRD2, ANKRD35, ANKRD49, ANKRD6, ANO9, ANXA6, AP2A2, AP3B2, AP5Z1, APCDD1, APLF, APLNR, APOE, APOL5, APOOL, APPBP2, APPL1, ARAP3, ARF6, ARFGAP3, ARG2, ARHGAP31, ARIH1, ARL3, ARL6, ARL6IP5, ARMC6, ARMCX3, ARMCX6, ARPC1A, ARPP19, ARRDC2, ARRDC3, ASB7, ASB8, ASF1A, ASNSD1, ASPH, ASTN1, ATAD2B, ATAT1, ATF1, ATF7, ATG16L2, ATM, ATOX1, ATP10D, ATP1B1, ATP2B4, ATP2C1, ATP5MC1, ATP5MC2, ATP5ME, ATP6V0E2, ATP6V1B1, ATP9A, ATPAF1, ATRAID, ATXN1, ATXN7L2, AURKB, AVIL, AXL, B3GALNT2, B3GNT4, B4GALT1, BACC1, BAG2, BAZ1B, BAZ2A, BBC3, BBS7, BCL10, BCL2L2, BCL6B, BCO2, BCS1L, BET1, BGN, BHLHE40, BIRC2, BMAL1, BMAL2, BMERB1, BNIP2, BOD1L1, BPI, BPIFB6, BRF2, BST1, BTG1, BTG3, BTN2A2, BUD23, C11orf71, C12orf60, C1QA, C1QTNF3, C1QTNF6, C1RL, C3orf52, C4B, C5orf24, C6orf52, C7orf33, C9orf43, CA13, CA5A, CAB39, CAB39L, CABP2, CACFD1, CACNA1B, CACNA2D2, CACNB2, CADPS, CALCR, CALD1, CALM3, CALML3, CALML4, CAMK1, CAMK2D, CAP2, CAPN5, CAPZB, CASP10, CASP14, CASP3, CAT, CATSPER2, CBX5, CBX8, CCDC117, CCDC42, CCDC59, CCDC62, CCDC68, CCDC80, CCDC82, CCDC89, CCL18, CCL25, CCN2, CCNB2, CCNH, CCNL1, CCS, CCT5, CD4, CD7, CD79A, CD86, CDC25A, CDH11, CDIN1, CDIP1, CDIPT, CDK14, CDK6, CDKL1, CDV3, CDYL, CEACAM1, CELSR1, CENPT, CEP126, CEP128, CEP152, CEP41, CEP43, CEP57, CEP68, CEPT1, CES2, CETN1, CETN2, CFAP161, CFAP251, CFAP418, CFAP45, CFAP52, CFC1, CFHR2, CFI, CGB1, CGREF1, CHAC2, CHD9, CHIA, CHMP1B, CHMP4C, CHMP5, CHMP7, CHRNA4, CHRNA9, CHRNE, CIAO2A, CIMAP1A, CINP, CLCN3, CLDN14, CLDN18, CLK3, CLN5, CLPS, CLTA, CLYBL, CMIP, CMTM5, CNGA3, CNKSR3, CNN3, CNOT1, CNOT2, CNOT7, CNP, CNPY2, CNR1, CNTN1, COA3, COG5, COL10A1, COL3A1, COL4A1, COL4A5, COL8A1, COLGALT2, COMMD4, COMMD6, COMMD8, COMMD9, COPS2, COPS7B, COPS9, COPZ1, CORO1C, CORO2A, COTL1, COX16, COX6B2, CPAP, CRACR2B, CREB3L4, CREB5, CREBL2, CRYBG2, CRYGN, CSAG2, CSNK1A1, CSNK1G1, CSNK2A1, CSRP1, CTBP1, CTR9, CTRL, CTSF, CTSG, CTSZ, CUL2, CXCL16, CXCL5, CYB561D1, CYFIP2, CYGB, CYLC2, CYP4F2, CYP51A1, CYP7A1, CZIB, DAB1, DAND5, DAP, DAW1, DAXX, DAZAP2, DBX2, DCLRE1B, DCST1, DCTN2, DCTN3, DCTPP1, DCUN1D3, DDAH1, DDX20, DDX23, DDX25, DDX5, DEFB114, DELE1, DENND6A, DEPP1, DGKG, DGKZ, DHH, DHX36, DIP2A, DKC1, DLG4, DLK2, DMC1, DMXL1, DNAAF9, DNAH12, DNAH14, DNAJA1, DNAJB9, DNAJC18, DNAJC8, DND1, DNM1L, DNMBP, DNTTIP1, DNTTIP2, DOCK6, DOHH, DPY19L1, DRAM1, DSN1, DSPP, DST, DTNA, DTNB, DTWD1, DTX1, DTX3L, DUS4L, DUSP14, DUSP23, DUSP26, DUSP5, DUT, DYNAP, E2F3, E2F4, E2F5, EBAG9, EBI3, EDIL3, EEF1E1, EFHD1, EFNB3, EFS, EGLN1, EHBP1, EI24, EIF3C, EIF4A1, ELAPOR2, ELAVL4, ELMOD2, ELOB, ELOVL1, EMILIN2, EML4, EMX2, ENDOD1, ENTPD6, EOLA2, EPB41L1, EPB41L4B, EPHX3, EPS8, ERAS, ERG, ERH, ESAM, ESCO2, ESD, ESF1, ESS2, ESYT1, ETAA1, EVA1B, EVC, EVX1, EXOSC1, EYA2, EYA4, EYS, EZH1, F2R, F3, FAAP20, FABP2, FADS1, FAM135B, FAM167A, FAM193A, FAM217A, FAM241A, FAM24B, FAM3C, FAM43B, FANCA, FASTKD2, FASTKD5, FBH1, FBXL20, FBXL6, FBXO16, FBXO2, FBXO44, FBXO8, FBXW2, FCER1A, FCHO1, FEV, FGF12, FGF3, FGF5, FGF8, FGFR3, FIG4, FIGN, FKBP1A, FLACC1, FLI1, FLOT1, FLT3LG, FMN1, FNDC4, FOLH1, FOSB, FOXE1, FOXN2, FOXN3, FOXO4, FOXR1, FRG1, FRMD8, FRMPD2, FRMPD3, FSD1L, FUT1, FUT2, FXR2, FXYD4, G3BP1, GAA, GABRA5, GABRP, GABRR2, GAK, GAL3ST2, GALNS, GAPDH, GARIN5B, GAST, GCNT2, GCNT4, GDAP1, GDF2, GDNF, GDPD5, GEM, GEMIN7, GET1, GGPS1, GH1, GIP, GIPC1, GJA3, GKN2, GLIPR1L2, GLP2R, GLRB, GLS2, GLYR1, GMEB1, GNG12, GNG13, GNG4, GNL3L, GOPC, GOT1L1, GOT2, GP2, GPBP1L1, GPC1, GPC2, GPER1, GPR32, GPR37, GPRASP3, GPRC5D, GRAMD1A, GRAMD1B, GRB14, GRB7, GRIN1, GRK7, GRPEL1, GRPEL2, GRSF1, GSE1, GSG1L, GSTT4, GTF2A2, GTF2F2, GTF2H4, GTF2H5, GTPBP1, GTSF1, GUCA2B, GYPE, H2AB2, H2AP, H2AZ1, H3-3B, H3C3, HAAO, HABP2, HAUS1, HAUS6, HCAR1, HDAC2, HDDC2, HEBP2, HECTD3, HGSNAT, HIPK2, HK2, HLA-DQB2, HLA-E, HMCN2, HMGN2, HMOX1, HOOK3, HOXA9, HP1BP3, HR, HSD11B1L, HSD17B6, HSFX1, HSP90AA1, HSPA1A, HSPE1, HYAL1, IBA57, ICOSLG, IFITM2, IFNAR1, IFNLR1, IFT22, IFT38, IFT43, IFTAP, IGF2R, IGFBP7, IGSF22, IL10RA, IL10RB, IL20RB, IL23A, IL37, IL6ST, IMPA2, INHA, INPP1, INPP5E, INPPL1, INTS12, INTS14, INTS8, IPCEF1, IPO8, IQCF2, IQSEC1, IRF2, IRF9, IRX3, ISCA2, ISG15, ISG20, ISYNA1, ITCH, ITFG2, ITGAV, ITGB8, ITPR3, IVD, JAK1, JAKMIP3, JAM2, JCAD, JMJD6, JPT1, KANK3, KATNB1, KCNA4, KCNC3, KCND3, KCNIP1, KCNJ12, KCNJ16, KCNJ9, KCNK12, KCNV2, KCTD7, KDM3B, KDM6B, KDSR, KHK, KIAA0825, KIAA0930, KIF21B, KIF26A, KIF7, KIFC3, KISS1, KLF15, KLHDC3, KLHDC7A, KLHDC7B, KLHL15, KLHL18, KLHL2, KNSTRN, KPNA4, KPNA5, KRT13, KRT81, KRTAP10-10, KRTAP4-1, KSR1, KTI12, L2HGDH, L3MBTL3, LACTB, LAMB1, LAMB2, LAP3, LARP4, LAT, LAX1, LCA5L, LCN1, LCORL, LDHA, LHFPL5, LHX6, LIG4, LILRA4, LILRB3, LIMA1, LIN28B, LIPC, LIPH, LITAF, LLPH, LMAN1L, LMAN2L, LNPEP, LOXHD1, LOXL1, LPCAT3, LRP10, LRPAP1, LRRC15, LRRC56, LRRC75A, LRRIQ1, LRRN2, LRSAM1, LSM1, LY6D, LYAR, LYPD6, LYSMD2, LYZL2, MAEA, MAFB, MAGEA10, MAGEA4, MAGEA6, MAGEC1, MAGEE2, MAGEL2, MAN1A1, MAP2K6, MAP3K2, MAP4K1, MAP6D1, MAPK6, MAPK8IP1, MAPK8IP2, MAPK8IP3, MAPKBP1, MASP2, MAST4, MATCAP2, MB21D2, MBOAT1, MC3R, MCF2L2, MCOLN3, MCTS1, MDC1, MDK, MEA1, MED13L, MED16, MED28, MEGF8, MELK, MEOX1, MET, METTL25B, MFF, MGAT2, MIA2, MLX, MMADHC, MMD, MMP11, MMP25, MNDA, MOB1A, MORC4, MOSPD1, MPIG6B, MPP4, MRFAP1, MRFAP1L1, MROH8, MRPL1, MRPL17, MRPL18, MRPL20, MRPL21, MRPL36, MRPL39, MRPS23, MS4A1, MSANTD4, MSC, MSN, MT1G, MT4, MTCH1, MTCH2, MTFR2, MTHFS, MTIF3, MTMR8, MTNAP1, MUC3A, MVB12B, MVD, MXRA8, MYCBP, MYEF2, MYH14, MYH3, MYH9, MYL6, MYL6B, MYL7, MYLK, MYO1A, MYO5B, MYOG, MYRF, MYT1, N4BP3, NAALADL1, NACA, NACC2, NAMPT, NAP1L2, NBEA, NBEAL2, NCEH1, NCK1, NCKIPSD, NDN, NDUFA5, NDUFB5, NDUFB6, NDUFC1, NDUFS5, NDUFS6, NEIL3, NES, NETO1, NEUROD6, NF2, NFATC2, NFKB2, NFKBIA, NFKBID, NGDN, NGEF, NICN1, NIF3L1, NIPAL3, NMB, NMD3, NME8, NMNAT3, NOA1, NOL12, NOL4L, NOL7, NOP10, NOP56, NOTCH2, NOVA2, NPHP4, NPHS2, NPRL2, NRP1, NSUN5, NT5C3B, NTNG2, NUDCD3, NUDT13, NUDT21, NUFIP1, NUP107, NUP133, NXNL1, NXPE3, OAF, OCIAD1, ODF2L, OMA1, OPN4, OPRK1, OPTN, OR10G8, OR13D1, OR4S1, OR5T2, OR8D2, OR8U1, ORC5, OS9, OSBP2, OSGIN1, OTOF, OTOP2, OTUD3, OTULIN, OXCT1, OXER1, P2RX4, P2RX5, PACRGL, PADI3, PAIP1, PAK3, PALLD, PAN2, PAQR3, PARD6G, PASK, PAX2, PBOV1, PCBD2, PCDH9, PCDHAC2, PCDHB4, PCDHGB4, PCGF1, PCGF3, PCNT, PCNX1, PCSK2, PCYOX1, PDCD2L, PDE6A, PDE6D, PDGFC, PDGFRB, PDLIM7, PDZD9, PEF1, PEX13, PEX16, PFDN2, PFKM, PFN2, PGGHG, PGM2, PGRMC1, PHB1, PHKB, PHLDA1, PI16, PI4K2B, PIGH, PIGX, PIK3R4, PILRA, PIM3, PINK1, PIP4K2C, PIWIL2, PKD1, PKD2, PKIB, PKP3, PLA2G1B, PLA2G2E, PLAUR, PLCB3, PLCB4, PLCXD2, PLD3, PLEKHG3, PLGLB1, PLGRKT, PLIN2, PLOD2, PLPP5, PLPPR2, PLS1, PLSCR1, PLSCR3, PMS2, PNPLA1, PNPLA7, PNPLA8, PODXL, POLB, POLDIP3, POLR2B, POLR2C, POLR2F, PON2, POP5, POPDC1, POSTN, PPA1, PPARGC1A, PPIC, PPM1J, PPP1R12A, PPP1R12B, PPP1R7, PPP4C, PRB2, PRB4, PRDM10, PRDX1, PREP, PRG4, PRICKLE1, PRICKLE3, PRIMPOL, PRKCD, PRKD3, PROKR1, PRPF38B, PRPF39, PRR15L, PRRX2, PRSS12, PRSS22, PSAP, PSG5, PSMC5, PSMC6, PSMD11, PSME3IP1, PSMF1, PTCHD1, PTGDS, PTGR3, PTMA, PTPRCAP, PTPRD, PTPRR, PTS, PUM3, PURG, PVR, PXK, PYY, QDPR, QNG1, RAB11A, RAB11FIP1, RAB20, RAB24, RAB36, RAB5B, RAB5C, RANBP6, RAP1B, RAPSN, RARB, RASGRF2, RASGRP4, RBM12B, RBM15, RBM20, RBM43, RBMS2, RBMX2, RBP1, RBPMS2, RBX1, RCAN3, RCHY1, RCN1, RCN2, REC8, RECK, REDIC1, REG1B, REL, RELB, REN, RETN, RFLNA, RFXAP, RGCC, RGL2, RGPD1, RGS14, RGS20, RGS7, RHBDD2, RHBDL2, RHD, RHOBTB3, RICTOR, RIMKLA, RIMKLB, RLIM, RMDN2, RMDN3, RMND1, RMND5A, RNASE8, RND1, RND2, RNF111, RNF150, RNF213, RNMT, ROBO1, ROPN1L, RPE, RPGRIP1, RPL22, RPL23, RPL31, RPL4, RPS12, RPS13, RPS6KA5, RPS7, RRAGD, RTKN2, RTL9, RUBCN, RUBCNL, RUNX2, RWDD2A, RWDD3, RWDD4, S100A12, SAAL1, SACK1H, SACS, SAMHD1, SANBR, SARNP, SASS6, SAXO4, SAXO6, SCAP, SCAPER, SCARA3, SCGB3A1, SCO1, SDC2, SDCBP2, SEC22B, SEC61G, SELENOS, SELENOT, SENP7, SERF2, SERINC3, SERINC5, SERP1, SERPINH1, SF1, SF3B5, SFT2D1, SGTB, SH3BP2, SHISA4, SIDT2, SIGLEC1, SIPA1, SIRPB2, SIT1, SKAP1, SLBP, SLC13A1, SLC13A3, SLC13A4, SLC16A2, SLC17A7, SLC18A1, SLC25A43, SLC26A1, SLC26A4, SLC26A9, SLC2A11, SLC35D4, SLC35E2B, SLC35F2, SLC35F4, SLC35F6, SLC36A3, SLC37A1, SLC39A8, SLC52A1, SLC52A2, SLC6A2, SLC7A2, SLC8A1, SLC8A2, SLC9A8, SLFN5, SLIRP, SMAD9, SMARCAL1, SMARCD1, SMDT1, SMG1, SMG6, SMO, SMPD1, SNAP23, SNRPC, SNX19, SNX29, SNX4, SOCS1, SOCS2, SOCS5, SOCS6, SOX3, SOX4, SOX9, SPACA7, SPARC, SPART, SPAST, SPATA22, SPATS2L, SPIN2B, SPMAP2, SPOCK3, SPRY4, SPSB2, SPSB4, SRC, SRCIN1, SREBF1, SREBF2, SRGAP1, SRSF12, SRSF2, SRSF7, SSBP3, SSBP4, SSH3, SSR1, SSR3, SSTR1, SSX5, STAMBP, STAT6, STC2, STK35, STMN1, STOML2, STON1, STRADB, STRN, STX18, SUGCT, SUGT1, SULT1C2, SUMO3, SUSD4, SWI5, SWSAP1, SYCP2L, SYNE1, SYNE2, SYNE3, SYNJ2, SYT2, SYT3, SYT5, SYT8, SYTL2, SYTL4, SZT2, TAB3, TACC3, TACR2, TAF10, TAF1D, TAF1L, TAGLN3, TAPBPL, TAS2R14, TAS2R46, TBATA, TBC1D14, TBC1D21, TBC1D3, TBC1D9B, TBXA2R, TCEAL4, TCEAL9, TCF21, TCF7, TCP11, TET2, TFDP2, TFPT, TG, TGFA, TGFB1I1, THNSL1, THSD4, TIGD1, TIGD6, TIMM21, TIMM8B, TIPARP, TIRAP, TKTL2, TLCD4, TLR10, TM2D3, TM4SF1, TM7SF3, TM9SF1, TMC5, TMCO6, TMEM106C, TMEM11, TMEM130, TMEM134, TMEM144, TMEM145, TMEM14A, TMEM163, TMEM169, TMEM17, TMEM205, TMEM230, TMEM243, TMEM65, TMEM68, TMEM74, TMEM79, TMEM87A, TMPRSS4, TMPRSS6, TMT1B, TNN, TNP1, TNPO2, TOB1, TOGARAM1, TOMM22, TOP1MT, TOPBP1, TP53, TP73, TPD52L3, TPRG1L, TPSD1, TPTE, TRA2B, TRAPPC1, TRARG1, TRIB1, TRIM28, TRIM39, TRIM50, TRIM51, TRIM65, TRIM7, TRIO, TRIP13, TRMT6, TSC22D2, TSFM, TSHZ3, TSLIG3A, TSPAN1, TSPAN10, TSPAN14, TSPAN19, TSPAN6, TTC1, TTC19, TTC21B, TTC31, TTC5, TTI1, TUBB2A, TUBB2B, TUBB6, TUBG1, TXNL4A, TXNRD3, U2SURP, UAP1, UBAC2, UBALD2, UBD, UBE2A, UBE2C, UBE2G1, UBE2I, UBE2L3, UBE3D, UBR1, UBXN7, UCHL3, UCP2, UFSP2, UGT2A3, UGT3A2, UIMC1, UNC13A, UNC5A, UPB1, UQCR10, UQCRC1, URGCP, USP14, USP21, USP34, USP46, UTP14C, VAMP2, VASH2, VAV2, VCP, VCX3A, VDAC3, VOPP1, VPS16, VPS37A, VPS37C, VPS54, VXN, WARS2, WAS, WDR12, WDR82, WDR83OS, WFDC13, WFDC2, WFIKKN1, WNT2B, WNT7A, WRAP53, WRNIP1, WT1, XPNPEP2, XRCC4, YIPF5, YJU2, YJU2B, YLPM1, YPEL1, YTHDC1, YWHAE, ZAP70, ZBP1, ZBTB39, ZBTB48, ZCCHC2, ZCCHC24, ZCCHC7, ZCRB1, ZDHHC2, ZDHHC20, ZDHHC24, ZDHHC5, ZEB1, ZFP30, ZFP36, ZFP41, ZFYVE16, ZKSCAN5, ZMYM5, ZNF114, ZNF132, ZNF175, ZNF184, ZNF2, ZNF207, ZNF280A, ZNF280D, ZNF281, ZNF302, ZNF34, ZNF37A, ZNF394, ZNF404, ZNF418, ZNF431, ZNF441, ZNF442, ZNF473, ZNF479, ZNF500, ZNF506, ZNF514, ZNF525, ZNF528, ZNF529, ZNF562, ZNF564, ZNF569, ZNF571, ZNF584, ZNF614, ZNF619, ZNF638, ZNF66, ZNF667, ZNF675, ZNF676, ZNF678, ZNF683, ZNF706, ZNF721, ZNF790, ZNF831, ZNHIT1, ZNHIT3, ZP1, ZRSR2, ZSCAN31, ZUP1, ZWILCH, ZYX
Column: pone.0010163.s008.xls-Sheet1-Unnamed_6
Caption: 2766, and “IRP2 vs IRP2Δ73”: 2517 (Fig. 7B; a full list is provided in **Table S2**)  Full list of pairwise (“IRP2 vs control”, “IRP2 vs IRP1” and “IRP2 vs IRP2Δ73”) differentially expressed genes in tumor xenografts derived from parent H1299, HIRP2wt, HIRP1wt [ref. (19)] and HIRP2Δ73 cells.(0.69 MB XLS)  Click here for additional data file

Genes (1289): A2M, AADACL2, AADAT, AAMP, AATF, ABCA2, ABCA6, ABCB9, ABTB3, ACAD11, ACAT1, ACLY, ACMSD, ACRV1, ACSL4, ACTN1, ACTR3B, ACVR1C, ACVRL1, ACY1, ACYP1, ADA2, ADAM17, ADAM7, ADARB1, ADGRB1, ADGRB2, ADGRF4, ADH6, ADIPOR1, ADISSP, ADORA3, ADRA1D, ADRA2B, ADSL, AFAP1L2, AFG3L2, AGAP9, AGBL4, AGO4, AHR, AHSA1, AIFM2, AJAP1, AK8, AK9, ALDH1A1, AMELX, AMZ2, ANAPC13, ANK2, ANKDD1A, ANKHD1, ANKRD2, ANKRD45, ANLN, ANXA6, AP1B1, AP1M2, AP2A2, AP5M1, APOBEC3C, APOBEC3F, ARF6, ARHGAP10, ARHGAP17, ARHGAP23, ARHGAP24, ARHGAP31, ARHGEF1, ARHGEF2, ARID2, ARL3, ARMCX1, ARMCX3, ARMCX6, ASCC2, ASF1A, ASIC2, ASIC3, ASNSD1, ASPA, ATAD2B, ATAT1, ATG3, ATG4C, ATOSA, ATP1B2, ATP2B3, ATP2B4, ATP2C1, ATP5F1B, ATP5MC3, ATP5PB, ATP6V1H, ATP8B4, ATXN10, ATXN7L1, AURKB, AUTS2, AVEN, B3GNT5, B4GALNT1, BABAM2, BAG4, BAIAP2L2, BANF1, BARHL2, BAZ2A, BBS7, BCAP29, BCAT1, BCL2L11, BCL2L15, BCO2, BCORL1, BEX4, BHLHE40, BMAL2, BMERB1, BMP8A, BNIP2, BNIP3, BOD1L1, BOLL, BPGM, BRF2, BRMS1L, BTG2, BTG3, BTG4, BTN2A2, BUB1, BUD23, C12orf60, C19orf12, C1GALT1C1, C6orf47, C7, CA8, CABP2, CACNA1E, CACNB2, CADM4, CALCRL, CALM2, CALM3, CALML3, CALR, CAP2, CASP12, CBARP, CBR1, CBX8, CBY2, CCDC172, CCDC57, CCDC62, CCDC69, CCL20, CCNB1, CCNB1IP1, CCNC, CCNL1, CCT5, CD164, CD1D, CD1E, CD22, CD38, CD48, CD5, CDC23, CDC37, CDC37L1, CDH4, CDHR1, CDIN1, CDIPT, CDK18, CDK6, CDKL3, CDKN3, CDON, CDR2, CDX2, CEACAM1, CEACAM6, CELF1, CELF6, CEMP1, CENPA, CENPT, CEP128, CEP41, CEP55, CERCAM, CERS4, CETN1, CFAP44, CFAP52, CFC1, CHCHD3, CHD2, CHMP4C, CHMP7, CHRNE, CHST12, CHST4, CIAO2A, CIDEC, CKAP2, CKAP2L, CKAP5, CKM, CLCN3, CLCN4, CLDN14, CLEC4C, CLEC4M, CLIC6, CLK3, CLPS, CMIP, CMKLR2, CMTM4, CMTM5, CNOT11, CNOT7, CNP, CNPY2, CNTN5, COASY, COG5, COL10A1, COL16A1, COL4A5, COL7A1, COLGALT2, COMMD8, COPS2, COPS5, CPAMD8, CPAP, CRACR2A, CRACR2B, CRIPTO3, CRTAM, CSK, CSN1S1, CSN2, CSRP1, CSRP3, CSTB, CTBS, CTSO, CTSS, CXCL5, CYB5R2, CYB5R4, CYP26A1, CYP2R1, CYP7A1, CYREN, CYTH3, CYTIP, CZIB, DAND5, DAPP1, DAW1, DAZL, DBI, DCAF16, DCDC2, DCK, DCLRE1B, DCST1, DCTPP1, DDAH2, DDX27, DDX39A, DECR1, DEDD2, DELE1, DENND6A, DEPDC1B, DERL1, DGCR6, DGKE, DHDH, DHRS4, DHX8, DLGAP3, DLL4, DMRTC1, DNAH12, DNAJA1, DNAJB11, DNAJB4, DNAJC28, DNAJC30, DNMT1, DNTTIP2, DOCK11, DOCK5, DOCK6, DPP7, DPY19L1, DPYSL2, DRC2, DRC7, DSEL, DSN1, DTNBP1, DUS2, DUS4L, DUSP14, DUSP18, DYRK2, E2F4, EBI3, EDAR, EDNRB, EHD2, EIF2B5, EIF3I, EIF4A1, ELAPOR2, ELMO3, EMILIN2, EMX2, ENAM, ENHO, ENKUR, ENO1, ENPP5, ENTPD6, EPB41L2, EPHX2, EPO, ERC2, ERG, ERMN, ESCO2, ETFB, ETV1, ETV4, EVA1B, EXO5, EXOC3, EXOSC8, EYA3, FAM131C, FAM135A, FAM13C, FAM162A, FAM193A, FAM78A, FAM81A, FAM9B, FAM9C, FANCA, FAR1, FARSA, FAT2, FBH1, FBLIM1, FBXL16, FBXO16, FBXO40, FBXW9, FCGRT, FCHSD1, FEN1, FERMT2, FEZ1, FFAR2, FGFR2, FHOD3, FIGNL1, FKBP5, FKBP6, FKBP9, FLOT1, FLT4, FMN1, FNTB, FOXE3, FOXP1, FRG1, FRMPD2, FSTL3, FUT6, FZD10, G0S2, G6PD, GAA, GABPA, GADD45B, GAGE1, GAL3ST2, GALNS, GARNL3, GARRE1, GAS2L2, GATM, GBP5, GBP6, GCAT, GCH1, GCNT4, GDF3, GDNF, GET1, GET4, GFOD1, GGH, GIGYF2, GIMAP7, GINS4, GIPC1, GJA10, GJA3, GJB2, GJB6, GLIS1, GMPPA, GNB4, GNG2, GNPDA1, GNPTG, GOLGA7, GOLPH3, GOLT1B, GOT2, GPC3, GPR135, GPR137B, GPR180, GPR19, GPR39, GRIK2, GRIK5, GRIN3A, GRK7, GRM4, GRM5, GRSF1, GSE1, GSTM3, GSTT1, GTF2A2, GTF2IRD2, GTPBP2, GTSE1, GUCA2B, GUCY2C, GYPC, H3-3B, HADHA, HAUS6, HAVCR2, HBS1L, HDAC1, HDAC2, HDAC6, HEBP2, HESX1, HEY2, HEYL, HFE, HIPK4, HIRA, HK1, HMGB2, HOXA5, HOXB7, HOXB9, HOXD9, HP1BP3, HPF1, HPR, HR, HS3ST3A1, HS3ST3B1, HSD17B4, HSD3B7, HSP90AA1, HSPA13, HSPE1, HTR1F, HTR2B, HTRA2, HTT, HYLS1, ICOSLG, IDH1, IDH3A, IFI30, IFT172, IFT38, IGFBP7, IGHMBP2, IGSF3, IL17C, IL17RA, IL20RB, IL23A, IL36G, IL4R, ILK, IMMP1L, INHBA, INHBE, INPP5A, INTU, IPO5, IPO8, IRAK1BP1, ITCH, ITFG2, ITGAE, ITGAV, ITPR3, IVNS1ABP, IWS1, JAM2, KATNIP, KCNA10, KCNA4, KCNE4, KCNG3, KCNJ10, KCNJ3, KCNJ9, KCNK10, KCNK4, KCNN1, KCTD14, KCTD17, KDELR3, KDM3B, KIAA0930, KIAA1328, KIF11, KIF26A, KIF2A, KIF3C, KLF10, KLHDC7A, KLHL13, KLHL27, KMO, KNSTRN, KRCC1, KRT12, KRT33B, KRTAP11-1, KRTAP2-1, KRTAP3-3, L2HGDH, LACRT, LAIR1, LAMA2, LAMA4, LAMB1, LAMB2, LAMC3, LANCL1, LANCL2, LAPTM4B, LARP4, LBH, LCE3D, LCLAT1, LCORL, LDHAL6B, LEPROTL1, LGALSL, LGI2, LGI4, LGTN, LIG1, LILRB5, LIN28B, LIPA, LITAF, LMAN1L, LRMDA, LRPPRC, LRRC75B, LRRC8C, LRRN4, LRRTM2, LSAMP, LSM1, LSM4, LSP1, LTA, LTF, LTN1, LUC7L, LY6D, LYPD6, LYRM2, MACF1, MAFK, MAGEA12, MAP2, MAP3K5, MAP3K9, MAPK1, MAPK10, MAPKAPK2, MATCAP2, MBD2, MBTD1, MCM3AP, ME1, MECOM, MED10, MED16, MED19, MEGF8, MEPCE, MESD, METTL15, METTL25B, METTL2A, MFAP3, MGST2, MIA2, MICAL3, MIDEAS, MIER2, MIER3, MINDY1, MISP, MLKL, MLPH, MLX, MMADHC, MNDA, MNMIP1, MOB1B, MOGAT2, MOSPD1, MPP3, MPP7, MPRIP, MRM1, MRPL39, MRPL4, MS4A1, MS4A6A, MSC, MSH4, MSN, MTBP, MTCH1, MTCL2, MTERF4, MTFP1, MTM1, MTMR11, MTR, MTREX, MTUS2, MUC16, MUC2, MUC3B, MUS81, MYB, MYH10, MYO18A, MYO1D, N4BP2, NAA15, NAIP, NAMPT, NAP1L4, NAV1, NCS1, NDRG3, NDUFA7, NDUFC2, NDUFS2, NDUFV3, NECTIN1, NECTIN2, NEFL, NELL1, NID2, NINJ2, NME3, NME6, NME9, NMNAT1, NMT1, NOP56, NOTCH3, NPR3, NR1H4, NR2E1, NR4A2, NRIP1, NRROS, NSMAF, NT5C3B, NTRK3, NUDT2, NUP133, NUP54, NUTM1, NXPH3, OAS3, OAZ1, OGDHL, OLFML3, OMA1, OPN1MW, OPN1SW, OPTN, OR11H12, OR1L3, OR2C3, OR2M2, OR7D2, OR7D4, OR8B8, OR8D2, ORC5, OSTC, OTOP1, OTP, OTULIN, OXER1, P2RY6, P3H3, PABPC4, PACC1, PAGE5, PAH, PALM2AKAP2, PANX3, PAPLN, PAQR6, PARP4, PARVA, PAX2, PBOV1, PCBD2, PCBP2, PCDHGB4, PCDHGC4, PCNA, PCNX1, PCOLCE2, PCSK2, PCSK6, PCYOX1, PDHB, PDSS2, PDZD2, PEBP4, PECR, PELI1, PER2, PEX7, PFKFB2, PFKM, PFN2, PFN4, PGAP4, PGAP6, PGBD3, PGRMC1, PHACTR3, PHC3, PHTF1, PIBF1, PIGC, PIGV, PIK3AP1, PIK3CD, PIK3R4, PINX1, PIP4K2C, PITPNC1, PKD1L3, PKN1, PKP2, PLA1A, PLCH2, PLCXD2, PLD1, PLD5, PLEKHH1, PLGLB1, PLIN2, PLK4, PLPP7, PLPPR4, PLS1, PLS3, PLXNA1, PLXNA3, PLXNB2, PMEPA1, PMFBP1, PMP22, PMS2, PNISR, PNMA6A, PNPLA8, POFUT3, POLB, POLDIP3, POLR1C, POPDC1, POTEE, POTEG, PPA1, PPCS, PPIAL4A, PPIC, PPP1R10, PPP1R12B, PPP1R13L, PPP2CB, PPP2R2A, PPP5C, PRAC1, PRB3, PRDM1, PRDM14, PREP, PRG4, PRH1, PRICKLE1, PRKAG2, PRKD3, PRMT2, PRMT5, PROKR1, PROM1, PRR29, PSD2, PSD4, PSG4, PSG9, PSKH1, PSMA7, PSMC6, PSMD1, PSMD11, PSMD2, PTGFRN, PTPDC1, PTPN20, PTPRR, PTPRT, PTS, PTTG1, PTTG2, PVR, PXK, PXMP4, QRSL1, RAB11A, RAB1A, RAB24, RAB25, RAB2A, RAB5B, RAB5C, RAB6C, RAD51AP1, RAD54B, RAD9B, RAG1, RAI14, RAI2, RAMAC, RARB, RASA4, RASEF, RASSF5, RAX2, RBBP5, RBM23, RBM4, RBM43, RBM4B, RBM7, RBPJ, RDH5, REC8, REDIC1, RELA, RESF1, REST, RFESD, RFX2, RGMB, RGS4, RHOBTB3, RIMKLA, RIPK2, RNF121, RNF17, RNF180, RNF19A, ROM1, RORB, RPA4, RPL27, RPRD1B, RPS19, RPS6KB1, RRM2, RTN4, RTTN, RUVBL1, RWDD2A, RXFP4, RXRG, S100A12, SACK1B, SACS, SAMD4A, SAMHD1, SAMSN1, SARAF, SARNP, SCAF11, SCAMP2, SCARA3, SCCPDH, SCG2, SCO1, SCRN2, SDCBP2, SDHB, SEC11C, SELENOI, SELENOT, SENP1, SENP7, SEPHS2, SERINC1, SERP1, SERPINA4, SERPINB5, SERPINI1, SERTAD4, SETD1B, SETD7, SFMBT2, SHC3, SHOX2, SHPRH, SIGLEC10, SIGLEC5, SIK2, SIPA1, SKA3, SKIC8, SLC1A2, SLC1A7, SLC20A1, SLC22A2, SLC25A25, SLC25A33, SLC26A1, SLC26A11, SLC26A4, SLC26A9, SLC28A2, SLC35A1, SLC35D3, SLC35F2, SLC39A14, SLC43A2, SLC46A2, SLC52A1, SLC5A6, SLC6A17, SLC7A1, SLC7A2, SLC7A9, SLC9A5, SLC9C1, SLC9D1, SLCO2B1, SMAP1, SMARCAL1, SMARCB1, SMCHD1, SMG1, SMOC1, SMPX, SMYD3, SMYD5, SND1, SNED1, SNN, SNRPA, SNRPD1, SNRPG, SNX15, SNX21, SNX33, SOCS2, SORCS2, SOST, SOX11, SOX13, SOX17, SOX4, SP2, SP4, SPAG5, SPANXA1, SPART, SPAST, SPATA1, SPIB, SPINK4, SPINK5, SPIRE1, SPOCK3, SPRYD4, SPTBN5, SRGAP1, SRPK2, SRRT, SRSF12, SRSF7, SSBP4, SSH3, SSX5, STAC2, STAM, STARD6, STARD7, STAT6, STEAP2, STIM1, STK24, STK35, STRADB, STRAP, STX16, SUGCT, SUGT1, SUMF2, SUMO3, SWI5, SYCP2L, SYN2, SYNC, SYNJ2, SYPL1, SYT12, SYT6, SYT9, TAB3, TACC1, TACR2, TAF1L, TAF7L, TAP2, TARS1, TAS2R31, TAS2R39, TAS2R7, TAS2R9, TBC1D13, TBC1D2, TBC1D22B, TBC1D3, TBC1D9, TBC1D9B, TBL2, TBPL1, TCAIM, TCEAL9, TCF21, TCF7, TCP1, TEAD2, TELO2, TENM4, TFDP1, TFDP3, TFR2, TFRC, TGM1, THAP12, TIAM2, TIGD6, TIMM8B, TLCD4, TLR3, TLR9, TM2D2, TM4SF18, TMEM167A, TMEM184B, TMEM243, TMEM270, TMEM273, TMEM41B, TMEM63B, TMEM70, TMEM87A, TMEM92, TNFRSF13B, TNFRSF19, TNFRSF21, TNFSF13, TNIP1, TNKS, TNP2, TNPO1, TNPO3, TNS3, TOMM20, TOP2A, TP53, TP53BP1, TPGS2, TPH1, TPRG1L, TPT1, TPTE2, TRAF3IP3, TRAPPC10, TRDN, TRH, TRIM41, TRIM58, TRIM73, TRIP12, TRIP13, TRIP6, TRMT11, TRO, TRPT1, TSC22D4, TSEN15, TSLIG3A, TSLIG3B, TSPAN1, TSPAN15, TSPAN18, TSPAN7, TSPYL1, TTC21B, TTI2, TUBA1C, TUBB2A, TUBB2B, TUFT1, TXNDC15, TXNDC16, UBALD2, UBE2A, UBE2J2, UBE2L3, UBE2Z, UBOX5, UBQLN3, UBXN11, UCHL3, UGP2, UHRF2, UNC5B, UNC93A, UNK, USP21, USP34, USP42, USP5, UTP14A, UTP6, VAMP2, VANGL1, VASN, VAT1, VBP1, VCP, VDAC3, VN1R2, VPS13B, VPS37A, VPS37C, VPS9D1, VRK1, WASF2, WDR12, WDR35, WDR46, WDR72, WDR83, WDR83OS, WFDC2, WFDC9, WHAMM, WIPI2, WNT4, WNT7B, XBP1, XG, XKR4, XKRX, XPOT, XRRA1, YARS2, YES1, YJU2, YRDC, YWHAE, ZAP70, ZBED4, ZBTB1, ZBTB24, ZBTB39, ZBTB48, ZBTB9, ZC4H2, ZCCHC12, ZCCHC2, ZCCHC24, ZDHHC19, ZDHHC2, ZDHHC21, ZDHHC23, ZDHHC24, ZFAT, ZFPL1, ZFPM2, ZIC1, ZKSCAN5, ZMAT2, ZNF10, ZNF169, ZNF205, ZNF207, ZNF208, ZNF232, ZNF25, ZNF267, ZNF292, ZNF329, ZNF347, ZNF385D, ZNF408, ZNF44, ZNF442, ZNF445, ZNF449, ZNF496, ZNF511, ZNF517, ZNF518A, ZNF528, ZNF562, ZNF565, ZNF571, ZNF576, ZNF582, ZNF594, ZNF595, ZNF619, ZNF622, ZNF627, ZNF678, ZNF688, ZNF689, ZNF785, ZNF91, ZNRD2, ZP1, ZSCAN18, ZSWIM3, ZW10, ZWILCH
Column: pone.0010163.s008.xls-Sheet1-Unnamed_11

Paper: PMC2854138
